Paper: PMC8220886
Source: Rummagene, which extracts columns of genes from supplementary tables. Genes are given as human symbols even where the study used another organism, and not in the table's order.

Column: 40815_2021_Article_1130.nxml--Dimension_criteria
Caption: Figure 5 depicts the INRM of the five criteria in customer relationship (D3). Table **6**  The degree of influence among the criteria in customer relationship (D3)C9C10C11C12C13
Genes (12): CD82, CDK5RAP1, CKLF, DIO2, DIO3, MIEN1, NUCLEOLIN, PLAC8, POLR3F, POLR3G, SUPT20H, TBL1XR1
